Paper: PMC11774887
Source: Rummagene, which extracts columns of genes from supplementary tables. Genes are given as human symbols even where the study used another organism, and not in the table's order.

Column: fgene-15-1407671.nxml-TABLE_3-Name
Genes (10): EP300 GAPDH HDAC1 HIF1A HSP90AA1 HSPA8 JUN MYC PTEN STAT3
